Paper: PMC8289044
Source: Rummagene, which extracts columns of genes from supplementary tables. Genes are given as human symbols even where the study used another organism, and not in the table's order.

Column: pone.0254632.s004.docx-0-Gene_Symbol
Caption: μM contained higher mRNA levels of anti-apoptotic and lower mRNA levels of pro-apoptotic molecules (**S1 Table**)  Gene expression of key cell survival and cell death associated molecules in THP-1 cells infected with A/X31.Cell lysates from A/X31-infected THP-1 cells treated with TG6-44 were harvested at 12 h p.i. and analyzed for cell survival and cell death associated genes by PCR array, as described under Materials and Methods. Values represent mRNA-fold change over uninfected controls. Data represent results from one of three independent experiments.(DOCX)  Click here for additional data file
Genes (7): BCL2L10, CASP10, CASP3, BCL2, CASP5, XIAP, BIRC2
